Paper: PMC10948482
Source: Rummagene, which extracts columns of genes from supplementary tables. Genes are given as human symbols even where the study used another organism, and not in the table's order.

Column: fcell-12-1369751.nxml-TABLE_1-Imprinted_gene
Genes (15): SORD, ZFP90, RHOBTB3, COL26A1, HECW1, AGBL3, ST8SIA1, SCIN, CLDN23, BANK1, SVOPL, ZC3H12C, MCCC1, ZNF396, HTR5A
